Paper: PMC13702276
Gene lists read by software from the paper's tables and supplementary files (Rummagene). Names were converted to human gene symbols, whatever the organism studied; row order is not kept.

Column: v1.xml-Table_1-AD-Related_Process
Genes (14): OTUD1, OTUD6A, USP10, USP11, USP13, USP14, USP16, USP2, USP25, USP30, USP53, USP7, USP9X, YOD1
